Paper: PMC2832320
Gene lists read by software from the paper's tables and supplementary files (Rummagene). Names were converted to human gene symbols, whatever the organism studied; row order is not kept.

Column: v1.xml-Table_2-Gene_defect
Genes (13): NF1, FGFR2, ALPL, SOX9, COL2A1, SLC26A2, RUNX2, FLNB, CRTAP, FGFR3, P3H1, COL1A1, LIFR
